Source: Rummagene, which extracts columns of genes from supplementary tables. Genes are given as human symbols even where the study used another organism, and not in the table's order.

Genes (7): C7, C2, C5, C6, C3, C4A, C9
Column: v1.xml--Nr

Paper: PMC11839147
